Paper: PMC10051057
Gene lists read by software from the paper's tables and supplementary files (Rummagene). Names were converted to human gene symbols, whatever the organism studied; row order is not kept.

Column: vision-07-00018.nxml--Gene
Caption: slightly higher (the opposite of IRMA), although these results were not statistically significant. In **Table 2**  Results of Illumina Analysis with un-adjusted p-valueCFBCFHC5VEGFAHFESLMAPVDRTGF-b1ARHGAP22
Genes (8): CFH, C5, VEGFA, HFE, CFB, VDR, ARHGAP22, SLMAP
